Paper: PMC10102384
Source: Rummagene, which extracts columns of genes from supplementary tables. Genes are given as human symbols even where the study used another organism, and not in the table's order.

Column: Table1.DOCX-1-Symbol
Caption: Click here for additional data file
Genes (13): FDX1, NFE2L2, DLST, NLRP3, LIAS, LIPT2, ATP7B, LIPT1, PDHA1, CDKN2A, DLD, SLC31A1, GCSH
